Paper: PMC9500988
Gene lists read by software from the paper's tables and supplementary files (Rummagene). Names were converted to human gene symbols, whatever the organism studied; row order is not kept.

Column: jcdd-09-00301.nxml--Key_TF
Caption: ranked by FDR were HIF1A, TFAP2C, TP53, VHL, ETV4, STAT3, HDAC2, LEF1, and NCOR1 (**Table 2**)  Key transcription regulators (TF) targeting the hub genes in turquoise moduleHIF1ATFAP2CTP53VHLETV4STAT3HDAC2LEF1NCOR1
Genes (9): ETV4, HDAC2, HIF1A, LEF1, NCOR1, STAT3, TFAP2C, TP53, VHL
